Paper: PMC7703909
Source: Rummagene, which extracts columns of genes from supplementary tables. Genes are given as human symbols even where the study used another organism, and not in the table's order.

Column: pone.0242863.s008.xlsx-S6_Table-Unnamed_3
Caption: **S6 Table**  List of 163 genes from network analysis overlapped with MRSS positively correlated genes.Pearson correlation coefficient and related p value are used to denote association between MRSS and gene expression, the algorithm sources (random walk or neighborhood scoring) and pathway module (1~5) are shown in column 1 and 2.(XLSX)  Click here for additional data file
Genes (89): ABCG1, ADCY3, AK1, AKAP13, ALDH1A3, ALDH1L2, ARPC1B, ATF5, C1QA, C3, CACNA1D, CARHSP1, CCL2, CD14, CDH5, CFL1, CLDN5, COL1A1, COL4A1, COL4A2, COL4A4, COL5A1, COPZ2, CPT1A, CSF1R, CUEDC1, CYBA, CYBB, EHHADH, FCER1G, FCGR2A, FGFR1, FN1, FOXA3, GAB1, GLMP, GNA12, GNAI2, GRHPR, HLA-B, HSPA6, IFNA17, IGF1, IL6, IRAK2, ITGA5, ITGB2, LAMB1, LAMC1, LAMP5, LMNA, MMP1, MMP19, MSN, NDUFA10, NEURL1B, NR2F2, PIK3CD, PLA2G2A, PLCG2, PPM1F, PREX1, PTGER4, RNF125, RPS2, RRAS, RXRB, SELE, SERPINE1, SLC16A3, SLC27A3, STT3A, TGFB3, THBS1, TIMP1, TLR3, TLR7, TNFRSF12A, TUBA1B, TUBB3, TYROBP, UBB, UNC119, VKORC1, VSIR, WAS, WBP1L, YBX3, ZAP70

Column: pone.0242863.s005.docx-0-Clusters
Caption: S2 and **S3**  Diffuse and limited SSc samples distribution (by counts) among 8 SSc clusters: Diffuse and limited SSc denoted by dSSc and lSSc are in row header and Cluster number denoted by C1~C8 are in column header.*Percentages in the table represent total percentages.(DOCX)  Click here for additional data file
Genes (6): C2, C3, C4A, C5, C6, C7
